Paper: PMC13535265
Gene lists read by software from the paper's tables and supplementary files (Rummagene). Names were converted to human gene symbols, whatever the organism studied; row order is not kept.

Column: Int-J-Fertil-Steril-20-3-284-s01.pdf-0-Unnamed_0
Genes (6): GAPDH, GDF9, GJA1, GJA4, KL, VEGFA
